Paper: PMC13812462 (part 2 of 2)
Source: Rummagene, which extracts columns of genes from supplementary tables. Genes are given as human symbols even where the study used another organism, and not in the table's order.

Column: 42003_2026_10758_MOESM7_ESM.xlsx-Ribosomal_Proteins-NCBI_human_gene_symbol
Genes (450): AAAS, AAMP, AATF, ABCE1, ABCF1, ABCF2, ABT1, ADAR, AGFG1, ALYREF, ANG, ANP32B, BCCIP, BMS1, BOP1, BRIX1, BUD23, BYSL, CAPRIN1, CARM1, CCAR2, CEBPZ, CETN2, CLP1, CNOT6, CSE1L, CSNK1D, CSNK1E, CSNK1G3, CSNK2A2, CSTF3, DARS1, DCAF13, DCP2, DDX1, DDX10, DDX17, DDX18, DDX19A, DDX19B, DDX24, DDX27, DDX31, DDX3X, DDX3Y, DDX47, DDX49, DDX5, DDX51, DDX52, DDX54, DDX55, DDX56, DEK, DHDH, DHX15, DHX37, DHX8, DIMT1, DIS3L2, DKC1, DNAJC21, DNTTIP2, DRG1, DRG2, DROSHA, DUSP12, EBNA1BP2, EIF1, EIF2AK4, EIF2B5, EIF2S2, EIF3B, EIF3H, EIF3I, EIF4A3, EIF4G1, EIF4G2, EIF4G3, EIF5, EIF5A, EIF5B, EIF6, ELAVL1, ELOA, ELP1, ELP2, EMG1, ESF1, EXOSC10, EXOSC2, EXOSC4, EXOSC5, FAU, FBL, FCF1, FTSJ3, GAR1, GCN1, GLE1, GNL1, GNL2, GNL3, GNL3L, GPATCH4, GRWD1, GTPBP4, HDAC1, HDLBP, HEATR1, HUWE1, IMP3, IMP4, IPO11, IPO13, IPO4, IPO5, IPO7, IPO8, IPO9, ISG20L2, IWS1, JAZF1, KDM2B, KPNA1, KPNA5, KPNA6, KPNB1, KRI1, KRR1, LSG1, LSM1, LSM2, LTV1, MAK16, MCM3AP, MDM4, MDN1, METTL1, MLST8, MPHOSPH10, MRTO4, MT1E, MTOR, MTREX, MUS81, NAP1L1, NAP1L4, NAT10, NCBP1, NCBP2, NDC1, NEDD4L, NGDN, NHP2, NIFK, NIP7, NLE1, NMD3, NOB1, NOC2L, NOC3L, NOC4L, NOL10, NOL6, NOL8, NOLC1, NOP10, NOP14, NOP16, NOP53, NOP56, NOP58, NOP9, NPM1, NPM3, NSA2, NUCLEOLIN, NUP107, NUP133, NUP153, NUP155, NUP160, NUP188, NUP205, NUP210, NUP210L, NUP214, NUP35, NUP37, NUP42, NUP43, NUP50, NUP54, NUP58, NUP62, NUP85, NUP88, NUP93, NUP98, NUTF2, NVL, NXF1, NXF2, NXF3, NXT1, NXT2, PA2G4, PABPC1, PABPC1L, PABPC4, PAK1IP1, PCF11, PDCD11, PES1, PHAX, PIH1D1, PNO1, POLR1E, POLR2A, POLR2L, POLR3B, POM121, POP1, POP4, POP5, POP7, PPAN, PPP1CA, PPP1CB, PPP1CC, PPP2CA, PPP2CB, PRMT1, PRMT2, PRMT3, PRMT5, PRMT6, PRMT7, PRMT9, PSMA4, PSMA6, PSPC1, PUM1, PUM2, PUS1, PWP1, PWP2, RACK1, RAE1, RAN, RANBP1, RANBP17, RANBP2, RANBP3, RANBP6, RANGAP1, RBM19, RBM23, RBM28, RBM3, RBM34, RBM4, RCC1, RCL1, REXO4, RGPD2, RICTOR, RIOK1, RIOK2, RIOK3, RNF10, RNPS1, RPF1, RPF2, RPL10, RPL10A, RPL10L, RPL11, RPL12, RPL13, RPL13A, RPL14, RPL15, RPL17, RPL18, RPL18A, RPL19, RPL21, RPL22, RPL22L1, RPL23, RPL23A, RPL24, RPL26, RPL26L1, RPL27, RPL27A, RPL28, RPL29, RPL3, RPL30, RPL31, RPL32, RPL34, RPL35, RPL35A, RPL36, RPL36A, RPL36AL, RPL37, RPL37A, RPL38, RPL39, RPL39L, RPL3L, RPL4, RPL41, RPL5, RPL6, RPL7, RPL7A, RPL7L1, RPL8, RPL9, RPLP0, RPLP1, RPLP2, RPP30, RPS10, RPS11, RPS12, RPS13, RPS14, RPS15, RPS15A, RPS16, RPS17, RPS18, RPS19, RPS2, RPS20, RPS21, RPS23, RPS24, RPS25, RPS26, RPS27, RPS27A, RPS27L, RPS28, RPS29, RPS3, RPS3A, RPS4X, RPS4Y1, RPS4Y2, RPS5, RPS6, RPS6KB1, RPS7, RPS8, RPS9, RPSA, RPTOR, RRN3, RRP1, RRP12, RRP15, RRP1B, RRP8, RRP9, RRS1, RSL1D1, RSL24D1, RTCA, RUFY1, RWDD1, SBDS, SCYL1, SDAD1, SEC13, SEH1L, SENP1, SENP3, SETD3, SETD4, SETD6, SETX, SIRT1, SMARCAL1, SMN1, SNU13, SNUPN, SUMO1, SUPT5H, SYNCRIP, TAF9, TBL3, TCOF1, TEX10, TNPO2, TNPO3, TP53, TPR, TRNT1, TSC1, TSLIG3A, TSR1, TSR2, UBA2, UBE2I, UPF2, UPF3A, UTP11, UTP14A, UTP14C, UTP15, UTP18, UTP20, UTP23, UTP25, UTP3, UTP4, UTP6, WASHC1, WDR12, WDR18, WDR3, WDR36, WDR43, WDR46, WDR74, WDR75, WRNIP1, XPO1, XPO4, XPO5, XPO6, XPO7, XPOT, XRN1, XRN2, ZC3H15, ZCCHC7, ZFP36, ZFP36L2, ZNF593, ZNF622, ZPR1

Column: 42003_2026_10758_MOESM7_ESM.xlsx-Manually_Curated_After_Screen-NCBI_human_gene_symbol
Genes (12): DDX21, EIF3D, ENO1, NMNAT1, NOL11, NOL7, NOP2, PDCD2, PDCD2L, PKM, PPM1G, RPF2

Column: 42003_2026_10758_MOESM10_ESM.xlsx-Figure_1c-Unnamed_1
Genes (816): AARS1, AATF, ABCD3, ABCF1, ABHD10, ACIN1, ACOT9, ACP1, ACSL5, ACTB, ACTG1, ACTN4, ACTR2, ACTR3, ADAR, ADNP, AFG2A, AFG2B, AFG3L2, AHCY, AHNAK, AIFM1, AKAP12, AKAP8, AKAP8L, AKNA, ALDH18A1, ALDOA, ALYREF, ANXA1, ANXA5, AP2A1, AP3S1, ARF4, ARG1, ARGLU1, ARHGEF12, ARL6IP4, ARPC1B, ARPC2, ASNS, ASS1, ATAD2, ATAD3A, ATAD3B, ATP2A2, ATP5F1A, ATP5F1B, ATP5F1C, ATP5PO, ATRX, ATXN2L, AZGP1, BAG2, BAZ1B, BCLAF1, BIRC2, BLMH, BMS1, BOP1, BRD1, BRIX1, BSG, BUB3, CAD, CALML5, CAMK2D, CAND1, CAPRIN1, CAPZA1, CAPZA2, CAPZB, CARMIL1, CASP14, CAV1, CAVIN1, CBX3, CBX5, CCDC124, CCDC86, CCT2, CCT3, CCT4, CCT5, CCT6A, CCT7, CCT8, CD44, CDC42BPA, CDC5L, CDSN, CEBPZ, CFL1, CHCHD3, CHD4, CHERP, CINP, CKAP4, CLK3, CLTC, CNBP, COPA, COPB1, CORO1C, CPEB4, CPNE7, CPOX, CPSF1, CPSF6, CRBN, CRKL, CSNK1A1, CSTA, CSTB, CTNNA1, CTNNB1, CTNND1, CTSD, CTTN, CUL1, CUL5, CWC25, DARS1, DBN1, DCAF13, DCAF7, DCD, DCTN4, DDB1, DDX1, DDX10, DDX17, DDX18, DDX21, DDX24, DDX27, DDX39A, DDX39B, DDX3X, DDX41, DDX46, DDX47, DDX5, DDX52, DDX54, DDX56, DHX15, DHX30, DHX33, DHX9, DKC1, DLD, DNAJA1, DNAJA2, DNAJA3, DNAJA4, DNAJB11, DNAJB6, DNAJC10, DNAJC16, DNTTIP2, DOCK7, DSC1, DSG1, DSG2, DSP, DSTN, DYNC1H1, EBNA1BP2, EEF1D, EEF1G, EEF2, EFHD2, EFR3A, EFTUD2, EIF3D, EIF4A1, EIF4A3, EIF5B, EIF6, ELAVL1, ELOC, EMD, ENO1, EPB41L2, EPM2A, EPPK1, EPRS1, ERAL1, ERBIN, ERH, ERICH5, ERLIN1, ERP44, ESF1, ESRP1, EWSR1, EXOSC10, EXOSC4, EXOSC9, EZR, FAM120A, FAM32A, FARSA, FARSB, FASN, FAU, FBL, FBLL1, FBXO21, FBXO22, FBXO3, FBXO31, FHL2, FIP1L1, FLII, FLNA, FLNB, FLNC, FLOT1, FLOT2, FMNL2, FN3KRP, FRG1, FTSJ3, FUBP3, FUS, FXR1, G3BP1, G3BP2, G6PD, GALK1, GANAB, GAPDH, GART, GATAD2A, GCN1, GDF15, GFPT1, GGCT, GMPPA, GNAI2, GNAI3, GNAQ, GNAS, GNL2, GNL3, GOLGA4, GPC1, GSDMA, GSN, GTPBP4, H1-0, H1-10, H1-2, H2AX, H2BC11, H2BC14, H2BC21, H2BC26, H3-7, H4C1, HADHA, HADHB, HDAC1, HDAC6, HEATR1, HELZ, HLTF, HMGA1, HMGA2, HMGB2, HMGN1, HNRNPA0, HNRNPA2B1, HNRNPA3, HNRNPAB, HNRNPC, HNRNPD, HNRNPDL, HNRNPF, HNRNPH1, HNRNPH2, HNRNPH3, HNRNPK, HNRNPL, HNRNPM, HNRNPR, HNRNPU, HNRNPUL1, HP1BP3, HSD17B4, HSP90AA1, HSP90AB1, HSP90B1, HSPA4, HSPA5, HSPA6, HSPA8, HSPA9, HSPB1, HSPD1, HSPH1, IARS1, IDH3B, IGF2BP2, IGF2BP3, IK, ILF2, ILF3, IMMT, IMP4, IMPDH2, IQGAP1, ITGB4, ITPR3, ITPRID2, JUP, KARS1, KAT7, KHDRBS1, KHSRP, KPNB1, KRR1, KRT18, KRT19, LAMB3, LANCL1, LARS1, LDHB, LEMD2, LGALS1, LGALS3BP, LGALS7, LIMA1, LMNA, LMNB1, LMNB2, LRPPRC, LRRC47, LRRC59, LRRFIP2, LSR, LTF, LUC7L2, LUC7L3, LYAR, LYN, LYZ, MACROH2A1, MACROH2A2, MAGEB2, MAP4, MAP7, MAT2A, MATR3, MCM3, MCM5, MCM7, MDC1, MDH2, MFAP1, MIB1, MIF, MISP, MKI67, MPHOSPH10, MPRIP, MRPL11, MRPS7, MRTO4, MSN, MTA1, MTHFD1, MTHFD1L, MTHFD2, MTREX, MVB12A, MYBBP1A, MYH10, MYH14, MYH9, MYL6, MYO18A, MYO1B, MYO1C, MYO1D, MYO1E, MYO5A, MYO5B, MYO5C, MYO6, NAT10, NAXE, NDUFA5, NDUFS2, NDUFS3, NDUFS7, NEFM, NGDN, NIFK, NIP7, NLE1, NOC2L, NOC3L, NOC4L, NOL10, NOL11, NOL6, NOL7, NOL8, NOLC1, NONO, NOP14, NOP2, NOP56, NOP58, NOSIP, NPEPPS, NPM1, NPM3, NSA2, NT5E, NTPCR, NUCLEOLIN, NUDC, NUDT21, NUMA1, NUP155, P4HB, PABPC1, PABPC4, PABPN1, PACSIN3, PAICS, PAK1IP1, PAK6, PALLD, PARK7, PARN, PARP1, PCBP1, PCBP2, PCK2, PCMT1, PCNA, PDCD11, PDIA3, PDIA4, PDIA6, PDP1, PES1, PFKP, PFN1, PFN2, PGAM5, PHB1, PHB2, PHF6, PHGDH, PHIP, PKM, PKP2, PKP3, PKP4, PLEC, PLEKHA6, PLRG1, PM20D2, PNN, POLDIP2, POLR1C, POLR2A, POLR2B, PPA2, PPIA, PPIB, PPP1CA, PPP1CB, PPP1CC, PPP1R12A, PPP1R13L, PPP1R9B, PPP2R1A, PPP6R3, PRDX1, PRDX2, PRDX3, PRDX4, PRICKLE3, PRKCSH, PRKDC, PRMT1, PRP4K, PRPF19, PRPF38B, PRPF8, PSAT1, PSIP1, PSMC5, PSMD11, PSMD2, PTBP1, PTBP3, PTPRG, PUF60, PUM3, PWP2, PYCR1, PYGL, PYGM, RACK1, RAI14, RALY, RAN, RARS1, RBBP4, RBM12B, RBM14, RBM17, RBM19, RBM28, RBM39, RBM8A, RBMX, RBX1, RCC1, RCC2, RCL1, RCN1, RCN2, RHOF, RICTOR, RIF1, RP9, RPA1, RPF1, RPF2, RPL10, RPL10A, RPL11, RPL12, RPL13, RPL14, RPL15, RPL18, RPL18A, RPL19, RPL21, RPL22, RPL22L1, RPL23, RPL23A, RPL24, RPL27, RPL27A, RPL28, RPL29, RPL3, RPL30, RPL31, RPL32, RPL34, RPL35, RPL35A, RPL36, RPL37A, RPL38, RPL4, RPL5, RPL6, RPL7, RPL7A, RPL7L1, RPL8, RPL9, RPLP0, RPLP1, RPLP2, RPN1, RPS11, RPS12, RPS13, RPS14, RPS15, RPS15A, RPS16, RPS17, RPS18, RPS19, RPS2, RPS20, RPS21, RPS23, RPS24, RPS25, RPS27, RPS27L, RPS28, RPS29, RPS3, RPS3A, RPS4X, RPS5, RPS6, RPS7, RPS8, RPS9, RPSA, RRBP1, RRP1, RRP12, RRP15, RRP9, RRS1, RSF1, RSL1D1, RSL24D1, RTCB, RUVBL1, RUVBL2, S100A6, S100A8, S100A9, SACK1B, SACK1H, SAFB, SAP18, SART1, SAV1, SBSN, SCAF11, SDC4, SEC16A, SEC23B, SEC61A1, SENP1, SEPTIN9, SERBP1, SERPINA12, SERPINB3, SERPINH1, SF1, SF3A1, SF3A2, SF3A3, SF3B1, SF3B2, SF3B3, SF3B5, SFN, SFPQ, SHKBP1, SHMT2, SIAH1, SIRT5, SKP1, SLC16A1, SLC16A3, SLC25A1, SLC25A10, SLC25A11, SLC25A12, SLC25A13, SLC25A3, SLC25A5, SLC25A6, SLC3A2, SLC7A5, SLTM, SMARCA5, SMC1A, SMC3, SMCHD1, SMU1, SNAP23, SNRNP200, SNRNP27, SNRNP70, SNRPA1, SNRPD1, SNRPD2, SNRPD3, SNRPF, SNU13, SNW1, SON, SPTAN1, SPTBN1, SPTLC1, SQSTM1, SREK1IP1, SRP14, SRRM1, SRRM2, SRSF1, SRSF11, SRSF3, SRSF6, SRSF7, SRSF9, SSBP1, SSR4, SSRP1, STAU1, STIP1, STK3, STK39, SUN1, SUPT16H, SUPT5H, SUPT6H, SVIL, SYNCRIP, TAF15, TARS1, TBK1, TBL3, TCP1, TECPR2, TECR, TFAM, TFRC, TGM1, TGM3, THRAP3, TIMM44, TJP1, TKT, TMA16, TMA7, TMOD3, TMPO, TOM1L2, TOP1, TOP2A, TOP2B, TP53BP1, TPI1, TPM1, TPM3, TPM4, TRA2A, TRA2B, TRAF2, TRAP1, TRIM27, TRIM28, TRIM32, TSG101, TSLIG3A, TSLIG3B, TUBA1B, TUBA1C, TUBA4A, TUBB, TUBB3, TUBB4A, TUBB4B, TUBB6, TUBB8, TUFM, TWF1, TXN, TXNDC5, U2AF1, U2AF2, U2SURP, UBAP2L, UBR4, UBR5, UBTF, ULBP2, UNC45A, UPF1, USP54, USP7, USP9X, UTP11, UTP14A, UTP15, UTP18, UTP25, UTP3, UTP4, UTP6, VARS1, VCP, VDAC2, VWA8, WDR1, WDR12, WDR18, WDR3, WDR36, WDR43, WDR46, WDR5, WDR55, WDR74, WDR75, XPO1, XRCC5, XRCC6, XRN2, YBX1, YLPM1, YTHDF2, YWHAG, YWHAZ, ZCCHC17, ZFR, ZNF326, ZNF384, ZNF638, ZYX

Column: 42003_2026_10758_MOESM10_ESM.xlsx-Figure_3a-Unnamed_5
Genes (621): ABCD3, ABCF1, ABHD10, ACO1, ACOT9, ACTA1, ACTB, ACTG1, ADAR, AHNAK, AKAP8L, ALDH1A3, ALYREF, ANXA2, AP2A1, AP2M1, AP3D1, AP3S1, ARGLU1, ARL6IP4, ASS1, ATAD3A, ATAD3B, ATP2A2, ATP5F1A, ATP5F1B, ATP5F1C, ATP5PO, BCAS2, BCLAF1, BOP1, BRCC3, BRIX1, C1QBP, C1orf35, CAD, CALM2, CALU, CAND1, CAPN1, CAPN2, CAPRIN1, CAPZA1, CAPZB, CARMIL1, CBX3, CCT2, CCT3, CCT4, CCT5, CCT6A, CCT7, CD44, CDC5L, CENPV, CFL1, CIRBP, CLTC, CMAS, CMSS1, COPA, COPE, CPSF1, CPSF6, CRKL, CSNK1A1, CSNK2A1, CSTB, CTNND1, CTSB, DAP3, DARS1, DCAF7, DDB1, DDX1, DDX17, DDX18, DDX21, DDX24, DDX39A, DDX39B, DDX3X, DDX41, DDX46, DDX47, DDX5, DDX52, DDX54, DDX56, DDX6, DHX15, DHX30, DHX57, DHX9, DKC1, DNAJA2, DNAJA3, DSG2, DSP, EBNA1BP2, EEF1A1, EEF1G, EEF2, EIF2AK2, EIF2S1, EIF2S2, EIF2S3, EIF3D, EIF4A1, EIF4A3, EIF5B, EIF6, ELAVL1, EMD, ENO1, EPM2A, EPPK1, EPRS1, ERH, ERP44, EWSR1, EXOSC10, EXOSC2, EXOSC3, EXOSC4, EXOSC5, EZR, FAM133B, FAM32A, FARSA, FARSB, FASN, FAU, FBL, FIP1L1, FLNA, FLNB, FLNC, FRG1, FTSJ3, FUS, FXR1, G3BP1, G3BP2, GANAB, GAPDH, GART, GCN1, GDF15, GFPT1, GNL2, GNL3, GNL3L, GRSF1, GRWD1, GTF3C1, GTF3C2, GTF3C5, GTPBP4, H1-0, H1-10, H1-2, H1-4, H2AC14, H2AC18, H2AC6, H2AX, H2AZ2, H2BC12, H2BC14, H2BC21, H2BC5, H3C1, H3C15, H4C1, HMGA1, HMGB1, HMGB2, HNRNPA0, HNRNPA1, HNRNPA2B1, HNRNPA3, HNRNPAB, HNRNPC, HNRNPD, HNRNPDL, HNRNPF, HNRNPH1, HNRNPH2, HNRNPH3, HNRNPK, HNRNPL, HNRNPM, HNRNPR, HNRNPU, HNRNPUL1, HP1BP3, HSD17B4, HSDL2, HSP90AB1, HSPA1B, HSPA5, HSPA8, HSPA9, HSPB1, HSPD1, IARS1, IDH1, IGF2BP2, IGF2BP3, ILF2, ILF3, IMMT, IMPDH2, IPO5, ITGB4, JUP, KHDRBS1, KHSRP, KRR1, KRT18, KRT19, LARP4, LBR, LDHA, LGALS1, LLGL1, LLGL2, LLPH, LMNA, LMNB1, LRPPRC, LRRC47, LRRC59, LSM14B, LUC7L, LUC7L2, LUC7L3, LYAR, MACROH2A1, MAGEB2, MAP7, MATR3, MCCC2, MCM3, MCM4, MCM5, MCM7, MIF, MISP, MKI67, MPRIP, MRPL1, MRPL11, MRPL13, MRPL14, MRPL15, MRPL16, MRPL17, MRPL18, MRPL19, MRPL2, MRPL20, MRPL21, MRPL22, MRPL23, MRPL24, MRPL27, MRPL28, MRPL3, MRPL30, MRPL33, MRPL37, MRPL38, MRPL39, MRPL4, MRPL40, MRPL43, MRPL44, MRPL45, MRPL46, MRPL47, MRPL48, MRPL50, MRPL53, MRPL57, MRPL58, MRPS10, MRPS11, MRPS12, MRPS14, MRPS15, MRPS16, MRPS17, MRPS18B, MRPS2, MRPS21, MRPS22, MRPS23, MRPS24, MRPS25, MRPS26, MRPS27, MRPS28, MRPS30, MRPS31, MRPS33, MRPS34, MRPS35, MRPS5, MRPS6, MRPS7, MRPS9, MRTO4, MTDH, MTHFD2, MYBBP1A, MYH10, MYH14, MYH9, MYL12A, MYL6, MYO1B, MYO1C, MYO1D, MYO6, NAP1L1, NAP1L4, NAT10, NAXE, NDUFA10, NDUFA5, NDUFS2, NDUFS3, NDUFS7, NIFK, NIP7, NKRF, NME1, NOC3L, NOL6, NOL8, NOLC1, NONO, NOP10, NOP16, NOP2, NOP53, NOP56, NOP58, NOSIP, NPM1, NPM3, NSA2, NSUN2, NUCLEOLIN, NUDT21, NUP155, PABPC1, PABPC4, PABPN1, PARK7, PARP1, PCBP1, PCBP2, PCMT1, PCNA, PDCD11, PDIA6, PDP1, PES1, PFKP, PGAM5, PHB2, PHF6, PHGDH, PKM, PKP2, PKP3, PLEC, PM20D2, PNPLA6, POLDIP2, POLR1E, POLRMT, POP1, PPA1, PPIA, PPIB, PPM1G, PPP1CA, PPP1CB, PPP1CC, PRDX1, PRDX2, PRKDC, PRKRA, PRMT1, PRMT5, PRPF19, PRPF38B, PRPF8, PRRC2A, PSMD3, PTBP1, PTCD3, PTPRK, PUF60, PWP1, PWP2, PYGB, PYGL, RACK1, RALY, RAN, RBM14, RBM28, RBM34, RBM39, RBMX, RCC1, RCC2, RCN2, RFC1, RIOX2, RP9, RPF2, RPL10, RPL10A, RPL11, RPL12, RPL13, RPL13A, RPL14, RPL15, RPL17, RPL18, RPL18A, RPL19, RPL21, RPL22, RPL22L1, RPL23, RPL23A, RPL24, RPL26, RPL27, RPL27A, RPL28, RPL29, RPL3, RPL30, RPL31, RPL32, RPL34, RPL35, RPL35A, RPL36, RPL36A, RPL37, RPL37A, RPL38, RPL39, RPL4, RPL5, RPL6, RPL7, RPL7A, RPL8, RPL9, RPLP0, RPLP1, RPLP2, RPN1, RPS10, RPS11, RPS12, RPS13, RPS14, RPS15, RPS15A, RPS16, RPS17, RPS18, RPS19, RPS2, RPS20, RPS23, RPS24, RPS25, RPS26, RPS27, RPS27A, RPS27L, RPS28, RPS29, RPS3, RPS3A, RPS4X, RPS5, RPS6, RPS7, RPS8, RPS9, RPSA, RRBP1, RRP1, RRP12, RRP1B, RRS1, RSL1D1, RSL24D1, RTCB, RUVBL1, RUVBL2, S100A10, S100A6, SAMHD1, SART1, SBF1, SEC16A, SERBP1, SERPINB1, SERPINH1, SF3B1, SF3B2, SF3B3, SFPQ, SGPL1, SHKBP1, SIAH1, SLC25A1, SLC25A10, SLC25A11, SLC25A3, SLC25A4, SLC25A5, SLC25A6, SLC2A1, SMU1, SNRNP200, SNRNP27, SNRPA1, SNRPD1, SNRPD2, SNRPD3, SNRPE, SNRPN, SON, SPATS2L, SREK1IP1, SRP14, SRP72, SRP9, SRRM2, SRSF1, SRSF11, SRSF3, SRSF5, SRSF6, SRSF7, SSB, SSRP1, STAU1, STRAP, SUN1, SUPT16H, SYNCRIP, TAF15, TAF2, TARDBP, TBL3, TCP1, TECR, TES, TFAM, TFB1M, TFG, THRAP3, TJP1, TMA16, TMA7, TMPO, TOP1, TOR4A, TPM3, TRA2B, TRIM28, TRIM32, TRMT10C, TUBA1B, TUBA1C, TUBB, TUBB2A, TUBB3, TUBB4A, TUBB4B, TUBB8, TUFM, U2AF1, U2AF2, U2SURP, UBA52, UBE2O, UIMC1, UQCRC2, UTP18, VDAC2, WARS1, WDR1, WDR3, WDR36, WDR89, XPO1, XRCC5, XRCC6, XRN2, YBX1, YLPM1, YWHAZ, ZCCHC17

Column: 42003_2026_10758_MOESM10_ESM.xlsx-Figure_3b-Unnamed_5
Genes (598): ABCD3, ABCF2, ABHD10, ACOT7, ACOT9, ACTA1, ACTB, ACTG1, ACTN4, ADAR, AHCY, AHNAK, AKAP8L, ALDH18A1, ALDH1B1, ALDOA, ALYREF, ANXA1, ANXA2, AP2A1, AP2B1, AP2M1, AP3B1, AP3D1, ARGLU1, ASS1, ATAD3A, ATAD3B, ATP2A2, ATP5F1A, ATP5F1B, ATP5F1C, ATP5PO, BCCIP, BCLAF1, BOLA2, BOP1, BRIX1, BUB3, C1QBP, C1orf35, CAD, CALM2, CALU, CAMK2D, CAND1, CAPN1, CAPRIN1, CAPZA1, CAPZB, CARMIL1, CBX3, CCT2, CCT3, CCT4, CCT5, CCT6A, CCT7, CCT8, CDK11B, CFL1, CHCHD3, CHERP, CIRBP, CLK3, CLTC, CNBP, COPA, COPB1, CORO2A, CPOX, CPSF1, CPSF6, CRKL, CSNK1A1, CSNK2A1, CSRP2, CSTB, CTNND1, DARS1, DCAF7, DDB1, DDX1, DDX17, DDX18, DDX21, DDX24, DDX27, DDX39A, DDX39B, DDX3X, DDX41, DDX46, DDX47, DDX5, DDX52, DDX54, DDX56, DHX15, DHX30, DHX9, DKC1, DNAJA3, DPM1, DPYSL2, DSP, DSTN, EBNA1BP2, EEF1G, EEF2, EFTUD2, EIF2S1, EIF2S3, EIF3D, EIF4A1, EIF4A3, EIF5A, EIF5B, EIF6, ELAVL1, EMD, ENO1, EPM2A, EPPK1, ERH, ERP44, EWSR1, EXOSC10, EXOSC2, EXOSC4, EZR, FAM32A, FARSA, FARSB, FASN, FAU, FBL, FIP1L1, FLNA, FLNB, FLNC, FLOT1, FLOT2, FRG1, FTSJ3, FUS, FXR1, FXR2, G3BP1, G3BP2, G6PD, GANAB, GAPDH, GART, GCN1, GDF15, GFPT1, GMPS, GNL2, GNL3, GOLGA4, GRSF1, GRWD1, GSTP1, GTPBP4, H1-0, H1-10, H1-2, H1-4, H2AC1, H2AC14, H2AC6, H2AX, H2AZ2, H2BC12, H2BC14, H2BC21, H2BC5, H3-3B, H3C15, H4C1, HDAC1, HMGA1, HNRNPA0, HNRNPA1, HNRNPA2B1, HNRNPA3, HNRNPAB, HNRNPC, HNRNPD, HNRNPDL, HNRNPF, HNRNPH1, HNRNPH2, HNRNPH3, HNRNPK, HNRNPL, HNRNPM, HNRNPR, HNRNPU, HP1BP3, HSD17B10, HSD17B4, HSP90AA1, HSP90AB1, HSP90B1, HSPA1B, HSPA4, HSPA5, HSPA8, HSPA9, HSPB1, HSPD1, IARS1, IDH1, IDH2, IDH3B, IGF2BP3, ILF2, ILF3, IMMT, IMPDH2, ITGB4, JUP, KCMF1, KHDRBS1, KHSRP, KPNA6, KPNB1, KRR1, KRT18, KRT19, LDHA, LDHB, LGALS1, LLGL2, LLPH, LMNA, LMNB1, LRPPRC, LRRC47, LUC7L2, LUC7L3, LYAR, MACROH2A1, MAGEB2, MAP7, MATR3, MCCC2, MCM3, MCM5, MCM7, MDH2, MFAP1, MICAL1, MIF, MISP, MKI67, MOV10, MRPL11, MRPL15, MRPS16, MRPS17, MRPS22, MRPS23, MRPS34, MRPS5, MRPS6, MRPS7, MRTO4, MVB12A, MYBBP1A, MYH10, MYH14, MYH9, MYL12A, MYL6, MYO1B, MYO1C, MYO1D, MYO6, NAP1L1, NAT10, NAXE, NDUFA10, NDUFA5, NDUFS2, NDUFS3, NDUFS7, NIFK, NIP7, NME1-NME2, NOC2L, NOC3L, NOL6, NOLC1, NONO, NOP10, NOP16, NOP2, NOP53, NOP56, NOP58, NOSIP, NPM1, NPM3, NSA2, NSUN2, NUCLEOLIN, NUDT21, NUP155, PABPC1, PABPC4, PABPN1, PAICS, PAK1IP1, PALLD, PARK7, PARP1, PCBP1, PCBP2, PCK2, PCMT1, PCNA, PDCD11, PDIA3, PDIA6, PDLIM7, PDP1, PES1, PFKL, PFKP, PFN2, PGAM5, PGK1, PHB1, PHB2, PHGDH, PKM, PKP2, PKP3, PLEC, PM20D2, PNN, POLDIP2, POLRMT, PPA1, PPA2, PPAN-P2RY11, PPIA, PPIB, PPIL4, PPP1CA, PPP1CB, PRDX1, PRDX2, PRDX3, PRDX5, PRKDC, PRKRA, PRMT1, PRP4K, PRPF19, PRPF38B, PRPF8, PRPS1, PSMD3, PTBP1, PUF60, PUM3, PYGB, PYGL, RACK1, RALY, RAN, RANBP2, RBBP4, RBM12B, RBM14, RBM28, RBM39, RBMX, RCC1, RCC2, RCN2, RNPS1, RP9, RPF1, RPF2, RPL10, RPL10A, RPL11, RPL12, RPL13, RPL13A, RPL14, RPL15, RPL17, RPL18, RPL18A, RPL19, RPL21, RPL22, RPL22L1, RPL23, RPL23A, RPL24, RPL26, RPL27, RPL27A, RPL28, RPL29, RPL3, RPL30, RPL31, RPL32, RPL34, RPL35, RPL35A, RPL36, RPL36A, RPL37, RPL37A, RPL38, RPL3L, RPL4, RPL5, RPL6, RPL7, RPL7A, RPL7L1, RPL8, RPL9, RPLP0, RPLP1, RPLP2, RPN1, RPS10, RPS11, RPS12, RPS13, RPS14, RPS15, RPS15A, RPS16, RPS17, RPS18, RPS19, RPS2, RPS20, RPS23, RPS24, RPS25, RPS26, RPS27A, RPS27L, RPS28, RPS29, RPS3, RPS3A, RPS4X, RPS5, RPS6, RPS7, RPS8, RPS9, RPSA, RRBP1, RRP12, RRP1B, RRP9, RRS1, RSL1D1, RSL24D1, RTCB, RUVBL1, RUVBL2, S100A10, S100A4, S100A6, SACK1H, SAFB, SART1, SBF1, SDHA, SDHB, SEC16A, SEC23IP, SEH1L, SERBP1, SERPINB1, SERPINH1, SF1, SF3B1, SF3B3, SFPQ, SGPL1, SHKBP1, SIAH1, SIRT5, SLC25A1, SLC25A10, SLC25A11, SLC25A3, SLC25A5, SLC25A6, SLC2A1, SLIRP, SMARCA5, SMU1, SNRNP200, SNRNP27, SNRPA1, SNRPD1, SNRPD2, SNRPD3, SNRPE, SNRPF, SNRPG, SNRPN, SNU13, SON, SREK1IP1, SRP14, SRP9, SRRM1, SRRM2, SRSF1, SRSF10, SRSF11, SRSF2, SRSF3, SRSF5, SRSF6, SRSF7, SRSF9, SSR4, SSRP1, STAU1, SUPT16H, SYNCRIP, TAF15, TAF2, TARDBP, TBL3, TCP1, TECR, TES, TFAM, TFG, THRAP3, TJP1, TKT, TMOD3, TOP1, TPM3, TRA2B, TRIM28, TRIM32, TSG101, TUBA1B, TUBA1C, TUBB, TUBB2A, TUBB2B, TUBB3, TUBB4A, TUBB4B, TUBB6, TUFM, TXN, U2AF1, U2AF2, U2SURP, UBA52, UPF1, UQCRC2, UTP18, VDAC1, VDAC2, VPS28, WARS1, WDR1, WDR12, WDR3, WDR36, WDR43, XPO1, XRCC5, XRCC6, XRN2, YBX1, YLPM1, YWHAE, YWHAZ, ZCCHC17, ZFP36L1, ZNF593

Column: 42003_2026_10758_MOESM10_ESM.xlsx-Suppl_Figure_2-Suppl_Figure_2
Genes (13): EIF6, GTPBP4, NOP56, PA2G4, PES1, RPL10A, RPL28, RPS2, RPS3, RPS3A, TSR1, UTP11, UTP4

Column: 42003_2026_10758_MOESM10_ESM.xlsx-Suppl_Figure_2-Unnamed_1
Genes (655): AATF, ABCE1, ABCF2, ACOT9, ACSL5, ACTG1, ACTN4, ACTR2, ACTR3, ADAR, AFG2A, AFG2B, AKAP8L, ALDH1B1, ALYREF, ANXA1, ANXA2, AP3S1, APOBEC3C, ARF1, ARIH1, ASPH, ASS1, ATOX1, ATP1A1, ATP2A2, ATP5F1A, ATP5F1B, ATP5F1C, ATP5PO, ATRX, ATXN2L, BAZ1B, BCCIP, BCLAF1, BMS1, BOP1, BRCC3, BRIX1, BSG, BYSL, C1QBP, CAD, CALU, CAPRIN1, CAPZB, CARMIL1, CAVIN1, CBX3, CBX5, CCDC47, CCDC86, CCT5, CCT7, CD44, CDC5L, CEBPZ, CHD1, CHD4, CLK3, CLNS1A, CMSS1, CNBP, COIL, COPB1, CORO1B, CORO1C, CPOX, CSNK2A1, CSNK2A2, CTCF, CTNNA1, CTNNB1, CTPS1, CTSB, DBN1, DBT, DCAF1, DCAF13, DDB1, DDX1, DDX10, DDX17, DDX18, DDX20, DDX21, DDX24, DDX27, DDX28, DDX31, DDX39A, DDX3X, DDX47, DDX5, DDX50, DDX52, DDX54, DDX56, DDX6, DEK, DHX15, DHX30, DHX37, DHX9, DICER1, DIMT1, DKC1, DNAJA1, DNAJA2, DNAJA3, DNTTIP2, DOCK7, DPM1, DSG2, DST, DYNC1H1, EBNA1BP2, EEF1G, EFHD2, EHD2, EHD4, EIF2S3, EIF4A1, EIF4A3, EIF5A, EIF6, ELAVL1, EMD, EMG1, EPB41L5, EPM2A, EPRS1, ERAL1, ERH, ERI1, ESF1, ESYT2, EXOSC10, EXOSC2, EXOSC3, EXOSC4, EXOSC5, EXOSC7, EXOSC9, EZR, FARP2, FARSA, FBL, FBLL1, FDPS, FHL2, FLNA, FLNC, FLOT1, FLOT2, FMR1, FTSJ3, FUS, FXR1, FXR2, G3BP1, G3BP2, GANAB, GAPDH, GAR1, GDF15, GEMIN4, GFPT1, GNAI2, GNB2, GNL1, GNL2, GNL3, GPN3, GRSF1, GSN, GSTP1, GTF3C2, GTPBP4, HACL2, HEATR1, HLA-C, HMGA1, HNRNPA0, HNRNPA1, HNRNPA2B1, HNRNPA3, HNRNPAB, HNRNPC, HNRNPD, HNRNPDL, HNRNPF, HNRNPH1, HNRNPH2, HNRNPH3, HNRNPK, HNRNPL, HNRNPM, HNRNPR, HNRNPU, HNRNPUL1, HNRNPUL2, HP1BP3, HSP90AA1, HSP90B1, HSPA1B, HSPA5, HSPA6, HSPA8, HSPA9, HSPD1, HUWE1, IGF2BP2, IGF2BP3, ILF2, ILF3, IMP3, IMP4, IMPDH2, IPO4, IPO5, ITPR3, ITPRID2, KHDRBS1, KIF23, KIF3B, KPNA1, KPNA6, KPNB1, KRI1, KRR1, KRT18, KRT19, LARP1, LARP4, LARP7, LBR, LGALS1, LIMA1, LLGL2, LLPH, LMNA, LMNB1, LMNB2, LRRC47, LSG1, LSM14B, LTV1, LYAR, MAGEB2, MAGOH, MAP2K3, MAP7, MAT2A, MATR3, MCM4, MCM7, MDC1, MISP, MKI67, MOV10, MPHOSPH10, MRPL58, MRTO4, MTREX, MYBBP1A, MYO1B, MYO1D, MYO5A, MYO5C, MYO6, NAMPT, NAP1L1, NAP1L4, NAT10, NDUFA10, NELFE, NGDN, NHP2, NIFK, NIP7, NKRF, NME1, NMNAT1, NOC2L, NOC3L, NOC4L, NOL10, NOL11, NOL6, NOL7, NOL8, NOLC1, NOP10, NOP14, NOP16, NOP2, NOP53, NOP56, NOP58, NOSIP, NPM1, NPM3, NSA2, NSUN2, NUCLEOLIN, NUFIP2, NUMA1, NUP107, NUP133, NUP153, NUP155, NUP160, NUP205, NUP210, NUP214, NUP35, NUP50, NUP58, NUP85, NUP88, NUP93, NUP98, NXF1, OSBPL3, OTUB1, PA2G4, PABPC1, PABPC4, PABPN1, PAK1IP1, PARN, PARP1, PCNA, PDCD11, PDCD2, PDCD2L, PDIA3, PDLIM7, PDP1, PELO, PES1, PFKL, PFKP, PGAM5, PGK1, PGM3, PHB1, PHB2, PHIP, PINX1, PKM, PKP2, PLEC, PNN, PNPLA6, POLDIP2, POLR1C, POLR1E, POLR1G, POLRMT, PON2, POP1, POTEF, PPAN-P2RY11, PPIA, PPIB, PPM1G, PPP1CA, PPP1CB, PPP1CC, PPP1R9B, PPP2CA, PPP2R1A, PPP2R2A, PPP6C, PRKDC, PRKRA, PRMT1, PRMT3, PRMT5, PRPF19, PRPF3, PRPF4, PRPS2, PSIP1, PSMD2, PTBP1, PTBP3, PTCD3, PUM3, PURA, PWP2, RAB18, RAB1B, RAB3B, RAC2, RACGAP1, RAD18, RAE1, RALY, RAN, RANBP2, RANGAP1, RBM12B, RBM14, RBM28, RBM34, RBM39, RBMX, RCC1, RCL1, RCN1, RCN2, RFC1, RFC5, RGPD5, RHOC, RHOF, RHOG, RIOK1, RNH1, RPF2, RPL10, RPL10A, RPL11, RPL12, RPL13, RPL13A, RPL14, RPL15, RPL17, RPL18, RPL18A, RPL19, RPL21, RPL22, RPL22L1, RPL23, RPL23A, RPL24, RPL26, RPL27, RPL27A, RPL28, RPL29, RPL3, RPL30, RPL31, RPL32, RPL34, RPL35, RPL35A, RPL36, RPL36A, RPL36AL, RPL37, RPL37A, RPL39, RPL4, RPL5, RPL6, RPL7, RPL7A, RPL7L1, RPL8, RPLP0, RPLP1, RPLP2, RPN1, RPS10, RPS11, RPS12, RPS13, RPS14, RPS15, RPS15A, RPS16, RPS17, RPS18, RPS19, RPS19BP1, RPS2, RPS20, RPS23, RPS24, RPS25, RPS26, RPS27, RPS27A, RPS27L, RPS29, RPS3, RPS3A, RPS4X, RPS5, RPS6, RPS7, RPS8, RPS9, RRAS2, RRBP1, RRP1, RRP12, RRP15, RRP1B, RRP7A, RRP9, RRS1, RSL1D1, RSL24D1, RUVBL1, RUVBL2, S100A4, S100A6, SACK1H, SAFB, SAMHD1, SART3, SDC4, SDF2L1, SDF4, SEC61A1, SERBP1, SERPINB1, SF3A1, SF3A3, SF3B1, SF3B2, SF3B3, SIAH1, SIPA1L3, SIRT1, SLC16A1, SLC1A5, SLC25A1, SLC25A12, SLC25A22, SLC25A3, SLC25A4, SLC25A5, SLC25A6, SLC2A1, SLTM, SMARCA5, SMC1A, SMCHD1, SMN1, SNRNP200, SNRPD3, SNU13, SNW1, SPATS2, SPATS2L, SPTLC1, SRFBP1, SRP14, SRP68, SRP72, SRRM2, SRSF6, SSB, SSBP1, SSR4, SSRP1, STAU1, STK39, STT3B, SUCLA2, SUMO1, SUN1, SUPT16H, SURF6, SVIL, SYNCRIP, TARDBP, TBL2, TBL3, TCOF1, TCP1, TECR, TFB1M, THRAP3, TIMM50, TMED10, TMED2, TMED7, TMED9, TMEM214, TMPO, TOMM40, TOP1, TOP2A, TOR1AIP2, TOR4A, TPR, TPX2, TRIM26, TRIM27, TRIM28, TRIM41, TRIM47, TRIP12, TSR1, TUBA1B, TUBA1C, TUBA4A, TUBB, TUBB2A, TUBB2B, TUBB3, TUBB4A, TUBB4B, TUBB6, TUBB8, TUFM, UBA52, UBE2R2, UBXN7, UGDH, UHRF1, UPF1, URB1, USP10, USP7, UTP11, UTP14A, UTP15, UTP18, UTP20, UTP25, UTP3, UTP4, UTP6, VDAC1, VDAC2, VDAC3, WDR12, WDR3, WDR36, WDR43, WDR46, WDR75, WDR77, WDR89, XRCC5, XRCC6, XRN2, YBX1, YBX3, YWHAB, YWHAG, YWHAQ, ZC3HAV1, ZNF277
